Gene lists read by software from the paper's tables and supplementary files (Rummagene). Names were converted to human gene symbols, whatever the organism studied; row order is not kept.

Genes (100): A2M, ACADM, ACADS, ADA, AK3, ALDH3A1, ANXA1, ATP5F1A, ATP5F1B, ATP5F1C, ATP5F1D, ATP5PO, BCAS1, C2, C3, CFB, COL18A1, COL8A1, CORO1A, COX5B, CS, CTSE, DKC1, DLD, DLST, DMBT1, ECH1, ECI2, ESYT1, ETFA, F2, FABP3, FAM3D, FH, FMOD, FN1, FRMPD1, GALM, GGT5, GKN1, GPX3, GUSB, HADH, HDHD3, HIP1R, HK1, HP, HSDL2, ITGA9, ITIH1, IVD, LAMB1, LRP1, LTBP4, LTF, LUM, LYZ, MUC6, NAAA, NCAM1, NDRG1, NDUFA2, NDUFB7, NDUFS1, NDUFV2, NGLY1, NHLRC2, OLFML3, PANK4, PBX3, PCP4L1, PDHB, PDHX, PLOD3, PML, PON1, PRELP, PRPF40A, RANBP2, RAP1GDS1, RFTN1, SEC23A, SERPINB6, SERPINF1, SFXN3, SLC4A2, SORBS2, SSRP1, SULT1A4, SULT2A1, TFCP2L1, TPM4, TRIO, TSPAN7, UBA2, UBE4B, UTP6, VDAC3, VSIG1, ZC3HAV1L
Column: Table_4.docx-0-Gene_ID
Caption: is shown in heat plots in Supplementary Figure S3 (intestinal type) and Supplementary Figure **S4**  Click here for additional data file

Genes (33): ADGRE5, ATP9A, BCR, BPIFB1, CD99, CHMP1A, CLTB, COLGALT1, DCTN6, EPHX2, FAM50A, GALT, HTT, IGF2R, IQGAP2, LEMD2, LOXL2, LYN, MIA3, PCDH1, PDLIM5, PEX19, PLCG2, PPCS, PPP6R1, RDH11, RNF185, RPA2, SAE1, SIRT2, TCOF1, TFEB, UBE2E2
Column: Table_3.docx-0-Gene_ID
Caption: type and Supplementary Figure S4 (diffuse type), and the corresponding annotations are shown in **Supplementary Tables S3**  Click here for additional data file

Paper: PMC8732774
